Paper: PMC7131892 (part 26 of 222)
Gene lists read by software from the paper's tables and supplementary files (Rummagene). Names were converted to human gene symbols, whatever the organism studied; row order is not kept.

Column: NIHMS1554664-supplement-Sup_DataSet_5.xlsx-GO_MDD-Unnamed_38
Caption: top of the list by performing an incremental enrichment analysis (Methods, see Supplementary Data 4–**5**)  Supplementary Data 5 Gene ontologies of brain disorder risk genes based on cMAGMA
Genes (135): ABTB1, ACE, ACLY, ACVR1B, ADAMTS13, ADIRF, AGT, AKAP9, ANAPC11, ANAPC5, ANXA1, AP1G1, ARFGAP1, ARL3, ASH1L, ATP5F1B, AURKB, B9D2, C4BPA, C6orf89, CACNG2, CALM3, CAPN3, CASTOR1, CCZ1, CDH6, CDK5, CDK6, CDS1, CHSY3, CLDN16, COL7A1, CREB1, CSNK1D, CSPG5, CTSB, CUBN, CYBA, DNAH11, DNAJB14, DRD2, DSP, EIF2S1, EPHA7, ERN1, ESRRB, FAF2, FAR1, FBXW2, FES, FGF19, FIGN, FKBP1B, FOXA1, FOXK2, FOXP1, FRG1, GABRB3, GABRP, GATA3, GPER1, GRM7, HMGCL, HMGN1, IARS2, ICAM1, INHBA, KCNK16, KLHL41, LARP1, LMBRD1, LTBR, MAP3K7, MAPDA, MAPKBP1, MRPL52, MRTFA, MYO1A, MYOM1, NDRG4, NKD2, NPAS4, OGDH, P2RX2, PABPC1, PAIP2B, PCBP2, PDCD5, PDE4B, PHOX2A, PIH1D1, PLPPR3, POGZ, PPP1R12A, PRM3, PSMC1, PUS3, RAB14, RAC2, RAPGEF4, RGS10, RHOA, RND1, RNF7, ROBO2, RPGRIP1L, RPL37, SDHAF4, SH3GL1, SHISA9, SIX2, SMARCA4, SMYD2, SPRY2, STK4, STXBP1, SUN3, SYT9, TADA1, TAF6, TFAP2A, TFDP2, TIMP4, TMEM38A, TMOD3, TNRC6B, TOMM22, TYMS, UBE2J2, VTI1A, WASHC2A, WDR19, WRN, ZC3H12A, ZNF385A

Column: NIHMS1554664-supplement-Sup_DataSet_5.xlsx-GO_MDD-Unnamed_39
Caption: top of the list by performing an incremental enrichment analysis (Methods, see Supplementary Data 4–**5**)  Supplementary Data 5 Gene ontologies of brain disorder risk genes based on cMAGMA
Genes (133): ACVR1, AGAP2, AIP, ALK, AMOTL2, APOA1, APP, ATCAY, ATF2, ATF4, ATP2A3, ATP2B4, ATXN1, BARD1, BRAP, BRPF1, C4BPB, CALM1, CAVIN3, CD3D, CDH13, CEP250, CEP41, CEP55, CEP97, CFAP36, CLIP2, CNOT1, CNST, CNTNAP2, COASY, CORO1A, CRYAB, CTSG, CYB5R3, DNAJC3, DRD2, EIF1B, ELOA2, ELOF1, EPC2, EPHA10, ETV6, FOXN1, FSD1, GNAI1, GPATCH3, GPM6A, GPNMB, GRIN2B, GRM5, H1-7, HACD2, HEXA, HMGCS2, HNRNPU, HOXB5, HSF1, IL10, IRAK3, ITGA2, ITGB2, JAK2, KCNH1, KCNIP2, KCNK6, KCNQ1, KIRREL3, KLF7, KLHL18, KPNB1, LBP, LCMT2, LOXHD1, LPIN3, LYPD1, MC3R, MCM7, MRPL11, MSI1, MTARC2, MTF1, NAA35, NACA, NF1, NKX3-1, NPM3, NR4A1, NRG1, PAX5, PCDH12, PIK3R1, PPIB, PPP1R16A, PRKAA2, PRKAG2, PSMA5, PSMA6, PSMC3, PTPRS, RBM14, RCHY1, RNF114, RNF20, RNF7, ROCK1, RPL31, RPTOR, SCAP, SCNN1A, SHMT1, SLC7A6, SORBS1, SOX11, SPRY2, STAC3, STAT1, SUN1, SYT12, TACR1, TAF6, TBC1D10A, TCL1A, THY1, TK2, TRIB3, TTYH1, UHRF2, UTP23, VPS33A, WASHC2C, ZEB2, ZFYVE28

Column: NIHMS1554664-supplement-Sup_DataSet_5.xlsx-GO_MDD-Unnamed_40
Caption: top of the list by performing an incremental enrichment analysis (Methods, see Supplementary Data 4–**5**)  Supplementary Data 5 Gene ontologies of brain disorder risk genes based on cMAGMA
Genes (128): ABCC1, ABTB1, ADA, ADGRL3, ADRB2, AKAP9, AMN, ANXA1, ATP2B4, BRD4, CAMSAP1, CCAR2, CCL25, CCND1, CDK5, CDK6, CEP57L1, CHD1L, CHD3, CLIP2, CLSTN1, CLTB, COMMD1, CORO2B, CTPS1, DNAJC7, ECT2, EIF4G1, ELP4, ESR2, FANCL, FBXL12, FGF3, FHL2, GABPA, GCK, GPER1, GPNMB, GTF2F1, GUSB, HACD3, HCN2, HIF1A, HMGA2, HNRNPR, HSDL2, HTD2, IFT122, IFT54, IGF2BP1, IL12RB1, IL1B, IMPA1, INSR, IRX5, ITGA4, JAG1, KAT7, KCNE2, KDM3A, KIF20B, KLHL12, KNDC1, LITAF, MAPT, MARCHF1, MEGF11, MFN2, MICALL1, MRPL48, MSI1, MSTN, MYLK2, NACA, NFYB, NLRC4, NOL11, NQO2, NUDT16, NUP153, OTUD6B, PCDH17, PDE8A, PDP1, PDPK1, PHACTR4, PPP3CA, PRKCD, PRNP, PSMA6, PTGES3, RAB3IP, RAD51C, RARG, RNF31, RPS3, RYR2, SAMD4B, SC5D, SCYL1, SEMA6D, SETX, SLC18A2, SLC20A2, SLC26A5, SLC4A9, SLITRK3, STAT1, STOM, SUPT4H1, SYNCRIP, TADA2B, TAF5, TAL1, TK1, TMEM108, TNFAIP3, TPCN1, TRNT1, TSPO, UGGT2, UTRN, VAMP2, VASH1, VPS11, WNK1, YWHAE, ZMYND8

Column: NIHMS1554664-supplement-Sup_DataSet_5.xlsx-GO_MDD-Unnamed_41
Caption: top of the list by performing an incremental enrichment analysis (Methods, see Supplementary Data 4–**5**)  Supplementary Data 5 Gene ontologies of brain disorder risk genes based on cMAGMA
Genes (128): ACADVL, AGO3, AGPAT2, AP1G1, APOA4, APP, ATF4, BABAM2, BIRC6, BLOC1S6, BRAF, C3, CARS1, CATSPER4, CDC23, CDK5RAP3, CDK7, CELF4, CEP43, CHEK2, CHMP2A, CIMAP3, CLIC4, CNOT12, CNTN2, CYP27B1, DAG1, DEF8, DHX9, DMAC2L, DNM1, DRD3, DSE, E2F1, EEF1B2, EGR2, EPN2, ERBB4, ERCC6, ESR1, ESRRA, EZH2, FLRT1, FOXO3, FRMD4B, FZD5, GALK1, GNAI2, GNAQ, GPX1, GRIA1, GRM5, GZF1, HADH, HDAC7, HNF4A, HNRNPA1, IDE, IGF2BP2, IGFBP2, ITGB1, KANSL2, KCNC2, KDM6B, KIF20A, LGALS3, LILRA4, LPIN1, MAP3K11, MCRS1, MIEF1, MTERF3, NEUROD1, NGFR, NLGN1, NME6, NRP1, NSUN3, NTRK2, NUP37, NUP62, P2RX6, PAK2, PAX5, PCDHB8, PHF13, PML, PNPLA8, POLI, PPARGC1A, PPID, PPME1, PPP3CA, PRKCD, PRKCE, PRPF6, PSMC2, PSMD2, REEP3, RHOQ, RPS27L, RUVBL1, SEMA6D, SHLD3, SLC17A8, SLC2A1, SNX18, STUB1, STX4, SUMO1, TEK, TENM2, TFAP2A, THRA, TMEM67, TNNC2, TOM1, TOM1L2, TRIM5, TUBA4A, UBLCP1, USP3, WLS, YWHAH, ZMAT4, ZNF326, ZNF365, ZNF385A

Column: NIHMS1554664-supplement-Sup_DataSet_5.xlsx-GO_MDD-Unnamed_42
Caption: top of the list by performing an incremental enrichment analysis (Methods, see Supplementary Data 4–**5**)  Supplementary Data 5 Gene ontologies of brain disorder risk genes based on cMAGMA
Genes (123): ACP2, ADCY7, AFTPH, AKAP9, ALKBH7, ARL2BP, ASTN1, BAP1, BFAR, BTBD18, CACNA1H, CACNA1I, CCND1, CCNH, CDH13, CDKN1B, CHAMP1, CHRNB2, CLIC4, CNOT12, CSF2RB, CTPS1, CTSH, DHX9, DRD5, DTL, EGR1, EIF2B4, ELAVL4, ELMO2, ENO1, ENO3, EPHX2, ERBB4, ERFE, FBXL19, FFAR2, FGFRL1, FKBP2, GDF9, GLDN, HMGCS1, IHH, IMPDH2, IPO5, KCNC1, KCNC2, KCNE1, KLC2, KMT2A, KRR1, LHX2, LRRK2, MAP3K12, MBD2, MCHR1, METTL16, MGST3, MRPL14, MRPS34, MST1R, MTA2, MVK, MYH14, MYL12B, MYOM1, NALCN, NBN, NFATC3, NFE2L2, NLGN2, NR1D2, NRXN1, PCDHB10, PCF11, PCM1, PDE4B, PDP1, PFKL, PKD2, PLCB1, PLCG1, PNPT1, PPP3CA, PRKCB, PSMB4, PSRC1, PURA, RER1, RNF19B, RNF31, RPL8, RTEL1, RUVBL2, SAMM50, SEPTIN2, SERGEF, SLC26A5, SMARCA4, SMC3, SNAPIN, SNX4, SORCS3, STRN, STXBP6, SUPT3H, TACR1, TAF3, TCF4, TJP1, TMEM163, TPH2, UBAP2L, UBE2G1, UBXN1, UBXN2B, USP8, VAV3, VTI1B, YWHAE, ZBTB17, ZFHX3, ZNF516

Column: NIHMS1554664-supplement-Sup_DataSet_5.xlsx-GO_MDD-Unnamed_43
Caption: top of the list by performing an incremental enrichment analysis (Methods, see Supplementary Data 4–**5**)  Supplementary Data 5 Gene ontologies of brain disorder risk genes based on cMAGMA
Genes (119): ABHD12, ACAT1, ADAP2, AGRN, ALDOC, AP2A1, ATF4, AURKB, BBS4, BRD7, C5AR2, CA2, CABP1, CACNA1A, CACNA1E, CAND1, CAPN3, CASQ2, CCR7, CDCA5, CDH13, CDK1, CDK5, COMMD1, COPA, CORO2A, CPLX2, CRK, CYP27B1, DHFR2, DNAH1, EDEM1, EIF2B2, EIF4EBP1, ELFN1, ENDOG, FAM161A, FERMT3, FGF14, FGF8, FOXH1, FOXK2, FOXO3, GABPB1, GABRB1, GAK, GALR3, GHSR, GLP2R, GRIA1, GRIK1, HARS2, HAUS8, HNF1A, HTR2A, IL15, KANSL1L, KCNA2, KCNB1, KCNK10, KLHL22, LEO1, LILRB4, LRRC8E, MKRN1, MRPL30, MYDGF, MYL12A, NAA30, NDEL1, NLRP12, NME6, NR2F1, NRXN1, NUTF2, OAZ2, PACSIN3, PARD3B, PCDHB14, PEX16, PHOX2B, PPARGC1A, PPL, PPM1B, PPP1R36, PPWD1, PRDM14, PRG2, PRKCSH, PSMC2, PURA, PWP1, RABGEF1, RAMP3, RAP2A, RHO, RHOT1, RNF19B, ROBO2, RPL9, SCD5, SLC12A2, SLC26A5, SLC9A2, SP140, SRD5A1, STX4, SYF2, TMIE, TRA2B, TRIM54, TRPS1, UBE2W, UBE3D, VDR, WDR5, ZC3H12A, ZFP36, ZFYVE21

Column: NIHMS1554664-supplement-Sup_DataSet_5.xlsx-GO_MDD-Unnamed_44
Caption: top of the list by performing an incremental enrichment analysis (Methods, see Supplementary Data 4–**5**)  Supplementary Data 5 Gene ontologies of brain disorder risk genes based on cMAGMA
Genes (117): ACTN4, ACTR1B, AKAP8, ARFRP1, ASH1L, ATF4, ATP6V1B1, BBC3, BBS1, BTRC, CACNB3, CALR, CASP3, CAT, CCND1, CD40, CDC20, CEACAM5, CNST, COPB1, CYB5B, DDB2, DDX60, DEPDC5, DLL4, EEF2, EGR1, EHHADH, EPHB1, ERCC4, EXOSC7, F12, FBXL5, FERMT3, FES, FGF3, FKBP1B, FYB2, GNB3, GOT1, GRIN1, GRM5, HCN1, HMGB1, HNRNPL, IFNG, IQCB1, JTB, KAT2A, KIF11, KIF18B, KLF5, KNL1, LAMTOR1, LCLAT1, LRFN1, LRRC8C, LRRK2, MANBA, MAP2K4, MEPCE, MMP8, MRPL40, MTRF1, NANOS1, NCBP2, NFATC1, NME9, NOS1AP, NPHP4, NQO1, NR2F2, NR4A1, P2RX2, PCDHB12, PIEZO1, PLCB3, POLR1E, POU2F1, PPA2, PRKCQ, PRNP, PSMC3, PTCH1, PTGES2, RAB3B, RAC1, RAPGEF3, REXO2, RIF1, RPL11, RPS14, RPS7, SESTD1, SFRP1, SHBG, SIRT1, SLC6A4, SLIT2, SNCA, SORCS3, STAR, STUB1, STXBP5L, SYT3, TAF5, TAL1, TAMALIN, TMEM170A, TNFAIP6, TRPC4AP, TRPV4, UBQLN1, UBXN1, XRCC6, YWHAH, ZNF451

Column: NIHMS1554664-supplement-Sup_DataSet_5.xlsx-GO_MDD-Unnamed_45
Caption: top of the list by performing an incremental enrichment analysis (Methods, see Supplementary Data 4–**5**)  Supplementary Data 5 Gene ontologies of brain disorder risk genes based on cMAGMA
Genes (117): ACSL3, ADAM8, ADAMTS1, AHI1, ALDOA, ALMS1, APOA1, ARF1, ARHGEF2, ATP5IF1, BLM, BMF, BRDT, BTRC, BUD31, CACNB1, CAMTA1, CASP7, CATSPERZ, CCL21, CD247, CDHR3, CEACAM1, CHEK2, CHMP4B, CHRNA4, CNGA4, CNIH2, DCC, DDX21, DIS3L2, DMPK, DNAH6, DNAJB6, DNAJB8, DOC2B, EIF2AK4, ERBB2, ETF1, EZH1, FBXL5, FBXO7, FER, FGF21, GAK, GLDC, GPER1, GPR37L1, GRIA1, GRM7, H3-3B, HRC, HSD17B12, JAK2, KAT14, KCNJ2, LRP11, LRRC8D, MACROH2A1, MAGI2, MAP2K1, MAS1, MCCC1, MEDAG, MET, MLH1, MRPL42, MTCL1, MTOR, MYOT, NCAPH, NCOR2, NKTR, NTAN1, NTRK2, PACRG, PBRM1, PLK1, PNPT1, POSTN, PPARD, PPARGC1A, PPIA, PPP1R9B, PPP3CA, PRDM14, PRDM16, PSEN1, PSMA2, PTEN, PTF1A, PTGIS, RBM4, RFWD3, RNF123, RNF138, RRP9, RUVBL1, RXRA, SELENOS, SHANK2, SHTN1, SLC25A25, SNAP91, SPART, SSBP3, STX1A, TBCD, TBP, TERF1, THRA, TRIM32, TRIM71, TWF2, TYMS, UNC119B, UPP1

Column: NIHMS1554664-supplement-Sup_DataSet_5.xlsx-GO_MDD-Unnamed_46
Caption: top of the list by performing an incremental enrichment analysis (Methods, see Supplementary Data 4–**5**)  Supplementary Data 5 Gene ontologies of brain disorder risk genes based on cMAGMA
Genes (116): ADA, ADAM8, ADARB1, ADRA1A, ALK, ANGEL2, AP2A1, APOH, AREL1, ARG2, AXIN1, BAG5, BMAL1, BMP6, BNIP3L, BSN, CBX7, CD3E, CDH15, CDK5, CDK5R1, CDKN2AIP, CETN1, CIB1, CLIC4, COPS5, CPEB1, DARS1, DIAPH1, DRD2, DUSP6, ECRG4, EEA1, EGR2, ELAVL1, EPHB2, ERO1A, ESRRG, FADS1, FERMT3, FXR2, GAPDH, GCK, GPR37, GSK3A, HES1, HMGCS1, HSPB1, IKBKB, IMMT, INPP5F, KCNC2, KIF20A, KIF21B, KLB, LSM11, MAGI1, MALRD1, MBIP, MFF, MIIP, MRPL16, MRPL38, MYH1, MYO6, NALCN, NOD1, NR1D1, NR4A3, NRG1, ODF2, OPA1, P2RY6, PEX6, PHLPP1, PKM, PLEKHO2, PPARG, PPP1R14B, PPP1R9B, PRC1, PRKCA, PRUNE1, PSMC3, QSOX1, RAB38, RABGEF1, RAMP2, RHOB, RPL32, RTEL1, RUVBL2, SHB, SHMT1, SLC1A6, SLC26A9, SLC37A4, SMARCB1, SMARCC2, SNCA, SRF, SSB, STAT6, STK39, SUN5, TAF1A, TAF6, TAL1, TH, TMED7, TNFRSF8, TPP2, UBN1, UNG, ZFP36, ZFYVE9

Column: NIHMS1554664-supplement-Sup_DataSet_5.xlsx-GO_MDD-Unnamed_47
Caption: top of the list by performing an incremental enrichment analysis (Methods, see Supplementary Data 4–**5**)  Supplementary Data 5 Gene ontologies of brain disorder risk genes based on cMAGMA
Genes (111): ADAM8, ADORA2A, ADRA2A, ANGPT2, ANKRD53, APC2, APCS, ASPM, ATP1A3, CA9, CCZ1B, CDK5RAP2, CHRM3, CLN5, CXCL13, DGCR8, DHFR, DHFR2, DMPK, DPYSL4, DUSP1, EEF2, EIF4A3, FARSB, FKBP14, FKBP1C, FNDC5, FOXP1, FRG1, GABRB3, GPX1, GRIN1, IL4, ILF3, IMPA2, INSR, ITM2B, KCTD17, KIF17, KIFBP, KIT, KLHL29, LAMB2, LARP4B, LDB3, LIME1, LRP4, MAPK1, MAPT, MBD2, MC3R, ME2, MRPL23, MTIF3, MYL7, NCOA5, NECTIN2, NFIA, NSMCE2, NT5C2, OLFM2, OR5T1, OTUB1, OXTR, PCSK9, PHF24, PHLDB2, PIEZO1, PJVK, POLR2K, PPP3CB, PRDX5, PRG3, PRKCZ, PTPRM, RAPSN, RB1, REEP4, RNF144B, RNF34, RORB, RPE65, RPL7, SFRP1, SHANK2, SLC26A11, SLC26A9, SMYD3, SPRY2, SUB1, SUFU, SYF2, TADA1, TCAF2, TJP2, TMEM107, TPI1, UCKL1, UGT1A8, UTRN, VAMP2, VAV1, WWP1, XPO1, YWHAE, YWHAQ, YWHAZ, ZEB2, ZFP36L1, ZFYVE28, ZNF335

Column: NIHMS1554664-supplement-Sup_DataSet_5.xlsx-GO_MDD-Unnamed_48
Caption: top of the list by performing an incremental enrichment analysis (Methods, see Supplementary Data 4–**5**)  Supplementary Data 5 Gene ontologies of brain disorder risk genes based on cMAGMA
Genes (106): ABCC3, ADAM8, ALOX5AP, AMHR2, ANKLE2, AP4M1, APRT, ARRB1, ASAP1, ASS1, BAHD1, BARD1, BBC3, CACNG2, CBX8, CCT8L2, CD79A, CDK1, CHRM1, CLOCK, CMA1, COPS6, CPT1A, CTDSP1, DBF4B, DCTN3, DENND1B, DNAH7, DRD3, DSC2, DUSP4, EIF4EBP3, ENO2, EPCAM, EPHA7, EXOSC5, FCER1G, FGF1, FRS3, GALE, GIPC1, GPX1, GRIN2A, GRIN2D, GRM8, HMOX1, HSPB1, INO80E, INSR, KCNJ2, KIF21B, KLHDC3, KLHL7, LDB1, LONRF2, MAGI2, MAP3K11, MDFI, MRPL20, MRPL22, NAA11, NAPEPLD, NDRG4, NEK2, NME9, NR3C1, NSUN4, NUP62, OBSL1, OTX2, PANX1, PDLIM1, PEX1, POU4F1, PRKAA2, PRKCZ, PRNP, PRXL2B, PSMA1, PYCR1, RARG, RASA1, RBX1, RNF13, ROCK1, RPL28, RPL7A, RPS9, SECISBP2, SESN2, SLC1A2, SLC61A1, SNCA, STAT1, STK3, STX17, TAL1, TCF4, THY1, TIMM10, TMEM175, TRIAP1, TRIM50, TSFM, USH1G, XCL1

Column: NIHMS1554664-supplement-Sup_DataSet_5.xlsx-GO_MDD-Unnamed_49
Caption: top of the list by performing an incremental enrichment analysis (Methods, see Supplementary Data 4–**5**)  Supplementary Data 5 Gene ontologies of brain disorder risk genes based on cMAGMA
Genes (103): ABLIM3, ADORA2A, AGO1, AGO2, AGR2, ASB2, BAG3, BCKDHB, BDH1, BDNF, BIN3, BRPF1, CACNG7, CBX4, CENPB, CENPF, CHEK1, CHRND, CORO1C, CORO7, CPEB1, CTR9, DARS2, DEDD, DKKL1, DRD1, DSG3, DTX3L, DYNC2I2, ELAVL4, EP300, ESRRA, FGFBP1, FLNC, GHRHR, GIGYF2, GPHRB, GRIN2D, HAUS2, HERC5, HYAL2, IL6ST, IRF1, KAT2B, KBTBD4, KIF17, KRCC1, LATS1, LDLR, MAGI2, MDK, MRPL11, MRPL33, NIBAN2, NKX2-1, NME1, NMT1, NPY2R, NRXN1, NUFIP2, PEX11B, PFKFB4, POU4F1, PPP3CB, PRKCA, PROC, PSMD9, PTPA, PTPRD, PTPRG, PTPRM, RAB11A, RAB4A, RANBP2, RARA, RARG, RERE, RNF2, RP1L1, RPS3, SCAP, SCN1B, SELENON, SH3GL1, SIN3A, SIRT2, SLC2A9, SPPL2A, SRF, SYK, TERT, TIGAR, TNIP2, TNPO1, TRPV1, UBXN2A, UPP1, USP19, VASP, VEGFB, WWP1, XCL2, YWHAB

Column: NIHMS1554664-supplement-Sup_DataSet_5.xlsx-GO_MDD-Unnamed_50
Caption: top of the list by performing an incremental enrichment analysis (Methods, see Supplementary Data 4–**5**)  Supplementary Data 5 Gene ontologies of brain disorder risk genes based on cMAGMA
Genes (100): ACTR1A, ACVR2A, AKT2, ALOX15, ANP32E, APOE, BANK1, BANP, BICD1, BORCS5, BRMS1, CACNG7, CASC3, CAVIN1, CCDC181, CFHR4, CLN6, CNPY4, CNTRL, CXCL13, DCAF11, DNAL1, DSG1, DUSP29, EDNRB, EHD4, EIF2S2, ELL2, ERBB4, ERCC3, ERRFI1, FAM89B, FKBP1B, GLRX3, GPAT2, GPD2, GRID2, GRIK5, GRM5, HDAC4, IFNG, IL1B, IMPDH2, INCENP, INO80E, ITGA2, KCNN1, LEMD3, LIN28A, LIN7A, MARCHF1, MARCHF8, MBD2, MPV17L2, NAV2, NPAS4, NR5A1, NRBP1, NTRK1, NUCKS1, OXCT1, P2RX5, PALLD, PDZK1, PEX5, PINK1, PLCB1, PLPP5, PLXNA4, POLR2D, PPP3CA, PRKN, PSMD2, PTAFR, RFX4, RIDA, RNF114, RPS6KA5, RPS6KB1, S100A8, SEC31A, SLC22A12, SLC22A24, SNX17, STAC, STOX1, SUPT4H1, SYMPK, TAF6L, TBL2, TCERG1, TGFB2, THBS1, THRA, THY1, TMEM17, TNRC6C, TRPV4, UPF2, UROS

Column: NIHMS1554664-supplement-Sup_DataSet_5.xlsx-GO_MDD-Unnamed_51
Caption: top of the list by performing an incremental enrichment analysis (Methods, see Supplementary Data 4–**5**)  Supplementary Data 5 Gene ontologies of brain disorder risk genes based on cMAGMA
Genes (96): ACADL, AGO3, ANK3, ARPC3, ATP1B2, BANF1, CACNB3, CAMK2A, CAMK2D, CDK1, CDT1, CFHR5, CLIP3, CLOCK, CNN3, CNR2, CPT1A, CREB1, CREB3, CSNK1D, CSRP3, DAG1, DIS3L2, DNAJB9, DSC3, FEN1, FGF18, FGF5, FKBP9, GRID1, GRIK5, GRK2, HADHA, HCRTR2, HEATR1, HP1BP3, HPGDS, HPN, HPS6, HSD17B4, INHBA, ITGA9, KIF18A, KPNB1, MAGEF1, MEAF6, MED1, MEF2A, MKKS, MRPL46, MRPS11, MSI2, MTA2, MYCL, MYH1, NDFIP1, NEU2, NR2E1, NR2F1, NR4A2, OR13F1, PARL, PGM1, PLK3, PPARD, PRKCA, PSMA6, PTPN1, PTPRJ, RABGEF1, RHOT2, SIRT1, SIX3, SKP2, SLC17A8, SLC22A12, SLC22A6, SLCO1B3, SMCR8, SQSTM1, STX1A, TBCD, TFDP2, TMEM102, TMEM216, TMEM87A, TPK1, TRIM36, TRPC4AP, UNK, USO1, USP47, VPS4B, WDR43, WNK4, ZMPSTE24

Column: NIHMS1554664-supplement-Sup_DataSet_5.xlsx-GO_MDD-Unnamed_52
Caption: top of the list by performing an incremental enrichment analysis (Methods, see Supplementary Data 4–**5**)  Supplementary Data 5 Gene ontologies of brain disorder risk genes based on cMAGMA
Genes (95): ABL1, AFG3L2, ANK2, ARIH2, ASIC2, ATG13, BAG4, C5AR2, CAMK1D, CCSAP, CD40, CEP131, CEP250, CGNL1, CHEK1, CHRNA7, CNOT4, CTDNEP1, CXADR, DBF4B, DDA1, DIMT1, DNAI1, DSC1, DUSP6, EBPL, ELOF1, EPHB1, FABP5, FBXO10, FBXO31, FCF1, FES, FOXP2, FRG1, GLP1R, GOSR2, GPER1, GRIN2A, GRM5, HDAC2, HDLBP, HIC1, HTT, HYAL1, IMPACT, ITGB8, KCNA5, KMT5A, LAPTM4B, LHCGR, LRRK2, MAPK6, MTCL1, MYH1, NDEL1, NGRN, NPAS4, NR4A3, P2RX4, PNPLA8, POLR2H, PPP4C, PRKACA, PRKAG3, PTCH2, PTEN, RBMS3, RERE, RIDA, RP1L1, SCN1B, SEC24B, SEH1L, SELENOS, SIN3A, SLC16A10, SLC22A6, SLIT2, SMARCA4, SMARCC2, SNAI1, SOX11, SRF, STMN1, TADA3, TGFB1, TMEM109, TOPORS, TRIM36, TULP1, UBE2M, UBXN6, UCKL1, USP19

Column: NIHMS1554664-supplement-Sup_DataSet_5.xlsx-GO_MDD-Unnamed_53
Caption: top of the list by performing an incremental enrichment analysis (Methods, see Supplementary Data 4–**5**)  Supplementary Data 5 Gene ontologies of brain disorder risk genes based on cMAGMA
Genes (94): ACTN4, AMBRA1, ANK3, ANKLE2, BTBD2, CABP1, CALM1, CCT8L2, CD300A, CDK5R1, CDK5RAP3, CHRM2, CLTC, CRB3, CRYAB, CTBS, DDX25, DDX28, DHCR24, EDNRB, EIF2S1, EIF3G, EPHA10, ERBIN, FOXP1, GPLD1, GRHPR, GRIK5, GRIN2A, GRM7, HCK, HMGA2, HOXD10, HSPA2, IGF1R, KCNA5, KCNB1, LACTB2, LARP1, LEPROTL1, LHX9, LRSAM1, MFF, MGST2, MKKS, MPP2, MRPL28, MSX2, MTOR, NAA16, NCOR2, NRG1, NRP1, ONECUT1, OPA1, PAQR5, PCDH8, PER1, PHACTR4, PKP1, PLA2G1B, PLK4, PPARG, PPT1, PRKAA2, PSAP, PTGIS, PTPRD, RAB4A, RARRES2, RHOC, SCN9A, SGIP1, SHTN1, SNCA, SREBF1, STAU1, STUB1, TADA2B, TAF12, TCF3, TCTN1, TFR2, TIRAP, TNNC1, TOMM20, TP53, TRIM28, USP7, UTP15, WDFY3, WDR55, WNT10B, WNT5A

Column: NIHMS1554664-supplement-Sup_DataSet_5.xlsx-GO_MDD-Unnamed_54
Caption: top of the list by performing an incremental enrichment analysis (Methods, see Supplementary Data 4–**5**)  Supplementary Data 5 Gene ontologies of brain disorder risk genes based on cMAGMA
Genes (92): A1CF, ACSF3, ACTR3, AHR, AKAP6, ARC, ARHGEF15, ATAD1, ATP1A4, BMAL1, CCL2, CDH13, CDK1, CHEK2, CHRM4, CLASP2, CXADR, DCPS, DCTN1, DNAH8, DNAL1, ELOB, EXOSC8, FBXO4, FCGR2B, FGF3, FMN2, FMNL2, FOXP1, GALE, GATA3, GATAD2B, GRIN2A, HMGCR, HOXA7, HOXD13, HRC, IL6, INSR, IPO11, JUND, KCNB1, LDLRAD4, LEP, LEPR, LGALS9, MCEE, MIEF2, MTRFR, MYL2, NCS1, NEGR1, NME1, NPHP1, NPHP4, NR2C1, OTOF, PCDH10, PLEKHJ1, PM20D1, PMAIP1, PPP4R1, PTPN9, PUM1, RCE1, RGCC, RPF2, RPL30, SCYL1, SERPINF1, SIRT4, SLC11A2, SMYD3, STAR, STAT1, STK39, SUV39H2, TADA2B, TAF1D, TCF4, TRAF3, TRIB2, TUBA4A, TWSG1, UCMA, USP8, WDPCP, XBP1, XPO1, YWHAE, ZNF385C, ZP3

Column: NIHMS1554664-supplement-Sup_DataSet_5.xlsx-GO_MDD-Unnamed_55
Caption: top of the list by performing an incremental enrichment analysis (Methods, see Supplementary Data 4–**5**)  Supplementary Data 5 Gene ontologies of brain disorder risk genes based on cMAGMA
Genes (89): ACOD1, ACSL5, ADCYAP1, AGO4, AKAP9, AKR1A1, ANKRD26, APOA1, APOA2, ARIH2, ATP6V1B1, BAG5, BLM, CDK5, CHRM2, CLSTN3, CNEP1R1, CNTN4, CYP27B1, DDX6, EEFSEC, EXOC4, FAF1, FBP2, FCER1G, GAPVD1, GCG, GPS2, GRIN3A, HAUS6, HMOX1, HSPH1, IDH1, IL13, KAT2B, KCNE4, KCNT1, KDM3A, KIF25, KPTN, MAP9, MARS1, MCMBP, MITD1, MRPS33, NAA20, NCOA3, NOS1AP, NSG2, P2RY6, PATJ, PDE4B, PKD2L1, PLRG1, PPARG, PPP3CA, PRDM14, PRKACA, PTGS2, PTPN1, PTPRN2, RANGRF, RNF138, RNF40, RPL12, RPL5, RPL8, RTN4, SEC24D, SEPHS1, SMARCA5, SOX15, SPTBN2, SPX, STX10, TAF1L, TBX6, TIMM29, TMEM33, TMX4, TOMM20, TRIM36, TRIM5, TUT7, UCN2, UCP3, UHMK1, YWHAG, ZNF395

Column: NIHMS1554664-supplement-Sup_DataSet_5.xlsx-GO_MDD-Unnamed_56
Caption: top of the list by performing an incremental enrichment analysis (Methods, see Supplementary Data 4–**5**)  Supplementary Data 5 Gene ontologies of brain disorder risk genes based on cMAGMA
Genes (89): ACTB, ADORA2B, AJUBA, ANKS1B, APCS, ARIH1, BAX, CD8B, CDH13, CEP43, CEP78, CLDN10, CLOCK, CTNNAL1, EIF2AK3, EIF5A, EML2, FAR1, FBXL18, FLI1, FXR1, FZR1, GABRA4, GPD1L, GRM3, HAUS8, HIF1A, HMGN2, HTT, ID2, IFIT5, INPP5F, ITGB2, ITGB4, KCNE1, KIF18A, LAMB2, LARP4, MAPK3, METRNL, MIS18A, MKRN1, MRM2, MSL2, MTBP, MTF1, MYBPH, NFE2L2, NPAS4, NPC2, NR4A1, P2RX3, PDPR, PEX5, PIK3R1, PIN1, PIP4P2, PITPNM1, PKD2L1, PLCB1, POLR2K, POSTN, PRKN, PSMD2, RANBP3L, RAP1A, RAPSN, RPL23A, SLIT2, SON, SREBF1, SRSF6, STXBP3, SULT1E1, SYNCRIP, TARBP2, TBC1D17, TCAF2, TMEM165, TNFRSF11A, TNPO1, TP53BP2, TREH, UBXN2B, VEGFB, VTI1A, WASF1, WFS1, ZC3H12A

Column: NIHMS1554664-supplement-Sup_DataSet_5.xlsx-GO_MDD-Unnamed_57
Caption: top of the list by performing an incremental enrichment analysis (Methods, see Supplementary Data 4–**5**)  Supplementary Data 5 Gene ontologies of brain disorder risk genes based on cMAGMA
Genes (85): ABCB6, ABITRAM, ACTN2, ACTN4, ALKBH4, ANG, ANKRD27, APC, ASIC2, BAG5, BMP4, BST1, CAPRIN1, CAVIN1, CBLL1, CD40, CDK5, CELSR2, CEP43, CHMP4C, CIB1, CNOT2, CRHBP, DDB2, DDX27, DIS3, DLD, DRD1, EIF2S1, ESR2, FHIT, GJA1, GMCL1, GPAM, HACD2, HNRNPU, HSPA8, HTR1D, IFT81, IL2RA, JAML, KDM6B, KIF5B, KLC1, LEPR, LITAF, MAP3K13, MAP6, MARCHF3, MBD2, MYO18B, NPTN, NTRK2, OPRM1, OS9, PADI4, PC, POU4F1, PPP2R2B, PROX1, PTCH1, PTPRM, PUS7L, RNF20, RPL10L, RUVBL1, SCGB1A1, SCLT1, SCRT2, SETD6, SHISA9, SHMT1, SLC27A2, SLC2A1, SNCA, STBD1, SUSD4, TAOK3, TH, TNNC1, TNR, TRIM66, UBE2C, UCP1, ZNF45

Column: NIHMS1554664-supplement-Sup_DataSet_5.xlsx-GO_MDD-Unnamed_58
Caption: top of the list by performing an incremental enrichment analysis (Methods, see Supplementary Data 4–**5**)  Supplementary Data 5 Gene ontologies of brain disorder risk genes based on cMAGMA
Genes (83): ACAT2, ADCY2, ADIPOQ, AGT, ATF2, BACH1, CACNG1, CDC73, CDH18, CDK4, CHRM5, CPAP, CREB1, DMAP1, DNAJB2, DNAJC4, DUSP2, DYNC2I1, EEF2, EGFR, EIF4E2, ESRRB, ETS1, FAM89B, FASTKD5, FBXO24, FBXO32, FH, GABRB3, GHR, GRIN2B, HMGN3, KCNB1, KLC1, LARP6, LSM10, LTC4S, MED20, MEIS2, MSI2, MYBPC3, MYH2, NFATC2, NRXN1, NSF, NUDT7, OSCP1, OSMR, P2RX3, PAX5, PCLO, PIK3CD, PKIA, POLR2L, POPDC1, PPARGC1A, PPIL4, PRKCE, PRKN, RACGAP1, RC3H1, REP15, RINT1, RIPK2, RNF138, RPS5, RRP36, S100A9, SAR1B, SLC25A4, SMARCAD1, SMOX, SNCA, SNX8, SOX9, SPTBN1, SPTBN2, SVIP, TIAL1, TMEM67, TRIM28, UCHL5, VAX1

Column: NIHMS1554664-supplement-Sup_DataSet_5.xlsx-GO_MDD-Unnamed_59
Caption: top of the list by performing an incremental enrichment analysis (Methods, see Supplementary Data 4–**5**)  Supplementary Data 5 Gene ontologies of brain disorder risk genes based on cMAGMA
Genes (80): ACP6, ADD2, ADSS1, AMFR, AOAH, AP1S1, APLNR, ARF1, BCL2L11, BIRC2, BMP7, CCND1, CCS, CD34, CDK4, CHRNB3, CIART, CNR1, CPEB2, DSTN, EEF2, EIF4E2, EPHA4, FBXW4, FHL2, FHOD3, FOXO3, GNB1, GTF3C4, HAL, HTD2, IKBKB, IL1B, KCNK4, KCNQ4, KIF1C, MAGI2, MAP9, MRPS17, MRPS18A, MTERF3, MTOR, MYOG, NAA38, NCAM1, NEUROG1, NFYB, NNT, NR3C2, NRGN, P2RX7, PBRM1, PCNT, PCSK9, PPARG, PPP1R9A, PRKN, PRNP, PROX1, RASGRP1, RNF144B, RPP40, S100A12, SBDS, SCN7A, SDK1, SERPING1, SKA3, SLC38A2, STIM2, STYX, TCF4, TJAP1, TMEM102, TMEM9B, TOP2A, UBE2L3, XRN1, ZBTB16, ZFP36L2

Column: NIHMS1554664-supplement-Sup_DataSet_5.xlsx-GO_MDD-Unnamed_60
Caption: top of the list by performing an incremental enrichment analysis (Methods, see Supplementary Data 4–**5**)  Supplementary Data 5 Gene ontologies of brain disorder risk genes based on cMAGMA
Genes (80): ACTB, ADAM8, AGRN, AIF1L, AIP, AMH, ANGPT4, ARHGAP17, ATP5F1D, ATP5PF, BARD1, BRAP, CADM2, CAMK1D, CCND1, CENPN, CEP295, COL4A2, CXCL13, CXCL3, DENR, DRD2, ECD, EDN1, EPHX2, ERCC6, ESAM, FBXL15, FLNB, FXR1, GCKR, GPR68, GPX1, GRIA1, GRIN2A, GRM7, GTF3C4, HSD17B4, HSF1, HUS1, IDI2, IGF2BP3, IL10, INO80, KCNE2, KDM6B, KIF1A, MAP3K11, MFN2, MRPL20, NPPA, NRP2, NUP155, P2RX3, PACRG, PAX8, PDZK1, PLEKHF2, POLR1B, PRICKLE1, PTPN13, RAD51B, RBPMS, RPS21, RUVBL2, SLC2A1, SLC51B, SLFN11, SMPD2, TAL1, THRB, TMEM67, TRIM32, UBE2J2, UCP2, VMA22, WASHC5, YKT6, ZFP36L2, ZNF431

Column: NIHMS1554664-supplement-Sup_DataSet_5.xlsx-GO_MDD-Unnamed_61
Caption: top of the list by performing an incremental enrichment analysis (Methods, see Supplementary Data 4–**5**)  Supplementary Data 5 Gene ontologies of brain disorder risk genes based on cMAGMA
Genes (81): ACOXL, ADIPOR1, AGT, BAX, BDNF, BIN1, C8A, CALM3, CAPRIN2, CAT, CDK5R1, CEP57, CERS4, CHP1, CKAP5, CTNND1, CUL2, CUL4A, CXCL5, EFL1, EP400, FAF2, FBXO32, FEZ1, FGF12, FGF18, FKBP11, FKBP1B, GATA2, GTF2F1, GTF2H5, HAUS8, HDGFL3, HERC5, HNF1A, HSPB7, INO80E, IREB2, KCNE1, KIRREL3, KLF4, KMO, LARP4, LRRK2, LSAMP, MAP1S, MARVELD3, MBD2, MED1, MPV17L, NEK6, NR4A3, NUCLEOLIN, ODF2, PANX1, PERM1, PFKFB2, PIAS4, PLK1, POLR1B, POLRMT, PPAN-P2RY11, PPP1R16B, PTPN23, RAPGEF3, RIC1, RPL38, RUFY1, SEC13, SHTN1, SLC8A2, SYVN1, TNFSF12, TNNT2, TRPV4, TTPA, UBE2E2, UBLCP1, VIL1, ZNF281, ZNF335

Column: NIHMS1554664-supplement-Sup_DataSet_5.xlsx-GO_MDD-Unnamed_62
Caption: top of the list by performing an incremental enrichment analysis (Methods, see Supplementary Data 4–**5**)  Supplementary Data 5 Gene ontologies of brain disorder risk genes based on cMAGMA
Genes (77): AKR1D1, AP2M1, ARHGAP1, BMERB1, CACTIN, CALR, CAMSAP1, CBFA2T3, CCN3, CDK5RAP2, CEACAM1, CENPX, CLOCK, CLVS1, CNTROB, CREBL2, CUL4A, DTD1, EIF2D, ENY2, EPRS1, FCER1G, FGF9, FOXH1, HAP1, HDAC2, HIP1, INHBA, KHSRP, KIF3A, LRRK2, MAP2K5, MAP6D1, MED1, MORF4L1, MPZL2, MRPS6, MTARC2, MYL12B, NPR2, NPTN, OSBPL8, OVOL2, PAX5, PDP1, PINK1, PKD2, PLCB1, PML, PPBP, PPIL1, PRKN, PRODH, REL, RGP1, RHOG, RYR2, SCEL, SHISA9, SPPL3, STRBP, TAF12, TAOK2, TBCD, THBS4, TIA1, TRAF4, TRIM54, TRPV4, TUBA1A, TUSC2, TYSND1, UBE2S, VDR, VPS33A, ZP3, ZSWIM2

Column: NIHMS1554664-supplement-Sup_DataSet_5.xlsx-GO_MDD-Unnamed_63
Caption: top of the list by performing an incremental enrichment analysis (Methods, see Supplementary Data 4–**5**)  Supplementary Data 5 Gene ontologies of brain disorder risk genes based on cMAGMA
Genes (76): ADARB1, ARG1, ATP5MC1, C1QC, C2CD3, CASQ2, CDH22, CDK10, CGN, CHRNB2, CPEB2, CREB3L1, CSNK1D, CYP19A1, DCC, DCTN3, DNM2, DTX2, EIF2A, EPCAM, FBXO41, FEM1A, FES, FFAR4, FLNC, FLT1, FOXP1, FSHR, FUT5, GATA4, GBF1, GFRA1, GLCE, GNB3, H3-3A, HOXC9, HRH1, ID1, LDLRAP1, LRP1, LRRC38, MAP1B, MCAT, MCRS1, MED31, MIEF2, MPV17L, MTOR, MYPN, NAA38, NT5DC2, NT5DC3, PAG1, PATL1, PDCD6IP, PDXDC1, PF4, PHF21A, PKHD1, RAB20, RTF1, SBDS, SCNN1A, SERP1, SORBS3, SSTR5, STC2, SUMO1, TGFB1, THRA, TOMM7, TRERF1, TUBGCP2, VPS33B, XRN2, ZNF502

Column: NIHMS1554664-supplement-Sup_DataSet_5.xlsx-GO_MDD-Unnamed_64
Caption: top of the list by performing an incremental enrichment analysis (Methods, see Supplementary Data 4–**5**)  Supplementary Data 5 Gene ontologies of brain disorder risk genes based on cMAGMA
Genes (76): ACTR10, AJUBA, AKAP5, ATG7, BBS2, C1R, CARD8, CDK5R1, CEP43, CFL1, COP1, COPG2, CXCL1, DRG1, DTX3L, DUSP5, EIF2B5, FARP1, FASTKD2, FOXO3, FZD9, G6PC1, GABRR2, GATA4, GOSR2, H2AZ1, HAUS2, HK2, HNRNPD, HSPE1, HTT, IER2, INSIG2, ITGB1, KIF3A, KRT36, LITAF, LRRC52, MAP2K7, MRGPRX2, MSL1, MYO1C, NR1D1, NRXN1, OPA1, OPRM1, PBX1, PDE2A, PEX10, POLR2G, PPARD, PPP1R3B, PPP3CA, PSEN1, PTH1R, RAB13, RB1, RGCC, RHCG, RIOX2, RPL11, RPL6, SELENON, SMARCA4, SMURF2, TACR1, TAF1L, TARDBP, TBK1, TEK, TLR4, TMX1, TRIM32, TXN2, YWHAG, ZC3HC1

Column: NIHMS1554664-supplement-Sup_DataSet_5.xlsx-GO_MDD-Unnamed_65
Caption: top of the list by performing an incremental enrichment analysis (Methods, see Supplementary Data 4–**5**)  Supplementary Data 5 Gene ontologies of brain disorder risk genes based on cMAGMA
Genes (74): ACO2, ACTN4, ACTR1A, ADARB1, ADCYAP1, ARC, ATP1A1, ATP1B1, BMP2, BPTF, CADM1, CDCA8, CDX2, CHP1, CNOT6L, CRTC1, CTSH, DGCR8, EGR2, ENOSF1, FBXO9, FBXW12, FGF19, FIS1, FKBP1B, GHR, GHSR, GOSR1, GPAM, GTF2H2, HNRNPH1, INPP5F, IQCB1, ITGAV, KCNIP3, LRP1, MARCHF4, MEF2C, MMP7, MYOM3, NFE2L2, NLRP3, NPHP1, NPM1, NRXN1, P2RX7, PCDH15, PHB2, PIGK, PMS2, POR, PRKN, PSMA5, PTPRD, PTPRM, RPS23, SMARCA4, SMO, SNIP1, SNX33, STX5, SUMO1, SUPT3H, SYK, SYT11, TFAP2A, THEM4, TNFAIP1, TOP2B, TYRO3, UBL5, VPS33B, XDH, YWHAZ

Column: NIHMS1554664-supplement-Sup_DataSet_5.xlsx-GO_MDD-Unnamed_66
Caption: top of the list by performing an incremental enrichment analysis (Methods, see Supplementary Data 4–**5**)  Supplementary Data 5 Gene ontologies of brain disorder risk genes based on cMAGMA
Genes (74): ADORA1, AGO2, AKAP1, ANAPC10, APOL2, ARPC1B, BAHD1, CACNA1S, CDH8, CEP83, CEP97, CHCHD6, COP1, CSNK1D, CTDSP2, CTNNA3, DCUN1D4, DUSP6, EDEM3, EHD1, EIF3H, ELL3, FAM120B, FEM1A, FNDC5, FOXJ1, GABRG2, GPER1, GSTZ1, HEYL, HNRNPF, ILDR1, INPP5F, ITPR2, JAM3, KCNC2, KCNJ13, LRRK2, MAP3K5, MAP7, MAPT, MARCHF1, MCRS1, MKKS, MTPN, MYOT, NR4A1, NUP50, OPRD1, PBX3, PDIA6, PEF1, POLR2H, PPP1R12B, PRKAA1, PRKN, PSEN2, PSRC1, RAB17, RPLP0, S100A13, SELENOP, SFRP1, SMTNL1, SNAPIN, SNX18, SULT1A3, TADA2B, TCAF1, THBS1, THY1, TOB1, TRIM28, WDR5
